Paper: PMC9771369
Source: Rummagene, which extracts columns of genes from supplementary tables. Genes are given as human symbols even where the study used another organism, and not in the table's order.

Column: elife-78636.nxml--Putative_driver_mutations
Genes (6): BLTP2, FBXW2, JARID2, OSCP1, PRKCD, ROBO1
